Paper: PMC5097440
Source: Rummagene, which extracts columns of genes from supplementary tables. Genes are given as human symbols even where the study used another organism, and not in the table's order.

Column: 12864_2016_3198_MOESM4_ESM.xlsx-Subnetwork-Gene
Genes (956): A2M AADAT AASDHPPT AASS ABCA1 ABCA10 ABCA12 ABCA13 ABCA2 ABCA3 ABCA4 ABCA5 ABCA6 ABCA7 ABCA8 ABCA9 ABCB1 ABCB10 ABCB11 ABCB4 ABCB5 ABCB6 ABCB7 ABCB8 ABCB9 ABCC1 ABCC10 ABCC11 ABCC12 ABCC2 ABCC3 ABCC4 ABCC5 ABCC6 ABCC8 ABCC9 ABCD1 ABCD2 ABCD3 ABCD4 ABCG1 ABCG2 ABCG4 ABCG5 ABCG8 ABHD5 ACAA1 ACACA ACACB ACADL ACADM ACADS ACADSB ACADVL ACAT1 ACER2 ACER3 ACHE ACLY ACMSD ACO2 ACOT8 ACOX1 ACOX2 ACOX3 ACP5 ACSL1 ACSL3 ACSL4 ACSL5 ACSL6 ACSM1 ACSS1 ACSS2 ADA ADCY1 ADCY2 ADCY3 ADCY5 ADCY6 ADCY7 ADCY8 ADCY9 ADH1C ADH4 ADH6 ADH7 ADHFE1 ADI1 ADK ADRA2A ADRA2C ADSS1 ADSS2 AFMID AGL AGMAT AGPAT1 AGPAT2 AGPAT3 AGPAT4 AGPAT5 AGPS AGRN AGT AGXT AGXT2 AHCY AK2 AKAP5 AKR1B1 AKR1B10 AKR1C1 AKR1C2 AKR1C3 AKR1C4 AKR1D1 ALAD ALAS1 ALAS2 ALB ALDH18A1 ALDH1A1 ALDH2 ALDH4A1 ALDH6A1 ALDH9A1 ALDOA ALDOB ALDOC ALOX12 ALOX12B ALOX15 ALOX15B ALOX5 ALOX5AP AMACR AMBP AMD1 AMDHD1 AMN AMPD1 AMPD2 AMY1A ANGPTL4 ANKRD1 AOX1 APOA1 APOA2 APOA4 APOA5 APOB APOC2 APOC3 APOE APOL1 APRT AQP1 ARF1 ARF3 ARG1 ARG2 ARSA ARSB ARSD ARSG ARSI ARSJ ARSK ARSL ASAH1 ASAH2 ASL ASNS ASS1 ATIC ATP5F1A ATP5F1B ATP5F1C ATP5F1E ATP5PB AUH AZIN1 B3GNT2 B3GNT7 B4GALT2 B4GALT5 B4GALT6 BAAT BBOX1 BCAN BCAT1 BCAT2 BCKDHA BCKDHB BCO1 BDH1 BGN BHMT BLVRA BLVRB BMAL1 BMP1 BPNT1 CA1 CA12 CA13 CA14 CA2 CA3 CA4 CA5A CA5B CA7 CA9 CACNA1D CAD CALM1 CALR CARM1 CAT CAV1 CBR1 CBS CCN2 CCNC CD163 CD36 CD44 CDK19 CDK8 CDO1 CDS1 CDS2 CEL CEPT1 CERK CERS2 CERS3 CERS4 CERS5 CERS6 CERT1 CETP CFTR CGA CH25H CHAT CHD9 CHKA CHKB CHPT1 CHST1 CHST11 CHST12 CHST14 CHST2 CHST7 CHST9 CHSY1 CHSY3 CIAPIN1 CKB CKMT2 CLOCK CLPS CMPK1 CNGA1 CNGB1 COASY COL1A1 COL1A2 COL3A1 COL4A1 COL4A2 COLEC11 COLEC12 COQ2 COQ3 COQ5 COQ6 COQ7 COX10 COX5B COX6A1 COX7C COX8A CPOX CPS1 CPT1A CPT1B CPT2 CRAT CREBBP CRLS1 CROT CS CSAD CSGALNACT1 CSGALNACT2 CSNK1G2 CTH CTPS1 CTPS2 CTSA CUBN CYB5R3 CYCS CYP11A1 CYP11B1 CYP11B2 CYP17A1 CYP19A1 CYP1A1 CYP1A2 CYP1B1 CYP24A1 CYP26A1 CYP26B1 CYP27A1 CYP27B1 CYP2A13 CYP2A7 CYP2B6 CYP2C18 CYP2C19 CYP2C8 CYP2C9 CYP2D6 CYP2E1 CYP2F1 CYP2J2 CYP2R1 CYP2U1 CYP39A1 CYP3A4 CYP3A43 CYP3A5 CYP46A1 CYP4A11 CYP4A22 CYP4B1 CYP4F12 CYP4F2 CYP4F22 CYP4F3 CYP51A1 CYP7A1 CYP7B1 CYP8B1 DBT DCK DCN DDC DECR1 DEGS1 DEGS2 DGAT1 DGAT2 DHCR24 DHCR7 DHRS3 DIO1 DIO2 DIO3 DLAT DLD DPEP1 DPEP2 DPYD DPYS DSE EBP ECHS1 ECI1 ELOVL1 ELOVL2 ELOVL3 ELOVL4 ELOVL5 ELOVL6 ELOVL7 ENO2 ENO3 ENPP1 ENPP7 EP300 EPHX2 ESRRA ETFA ETFDH ETNK1 ETNK2 EXT1 FABP1 FABP4 FABP6 FADS1 FADS2 FAH FAR1 FASN FBP1 FBP2 FDFT1 FDPS FDX1 FH FHL2 FIG4 FMO1 FMO2 FMO3 FMOD FNTA FNTB FTH1 FTL G0S2 GAL3ST1 GALC GATM GBA1 GBA2 GBA3 GBE1 GC GCDH GCG GCGR GCH1 GCHFR GCKR GCLC GCLM GGPS1 GGT1 GGT5 GGT7 GK GLA GLB1 GLB1L GLIPR1 GLRX GLS GLUL GM2A GNA14 GNAI1 GNAI2 GNAS GNAT1 GNB1 GNB4 GNB5 GNG10 GNG2 GNG7 GNGT1 GNGT2 GNPAT GOT1 GOT2 GPAM GPAT2 GPAT4 GPC1 GPC2 GPC3 GPC4 GPC5 GPC6 GPD1 GPD1L GPD2 GPI GPT GPT2 GPX1 GPX2 GPX4 GRHL1 GRHPR GRK1 GSR GSTA1 GSTA3 GSTA4 GSTM1 GSTM2 GSTO1 GSTT1 GSTZ1 GUCA1A GUCA1B GUCA1C GUCY2D GUCY2F GUSB GYS1 GYS2 HAAO HACL1 HADH HADHA HADHB HAL HAO1 HBA1 HBB HDAC3 HDC HELZ2 HEXA HEXB HGD HIBCH HK2 HK3 HLCS HMGCL HMGCR HMGCS1 HMGCS2 HMMR HMOX1 HP HPD HPGD HPR HPSE HPX HS6ST1 HS6ST2 HSD11B1 HSD17B1 HSD17B12 HSD17B4 HSD17B7 HSD3B1 HSD3B2 HSD3B7 HSP90AA1 HSP90B1 HSPG2 HSPH1 HYOU1 IDH1 IDH2 IDH3A IDH3B IDI1 IDI2 IDS IGH IGL IGLL5 IMPA1 IMPA2 IMPDH1 INPP4A INPP4B INPP5D INPP5K INPPL1 INSIG1 INSIG2 IQGAP1 ITPA ITPK1 ITPKA ITPR2 IVD IYD KCNB1 KCNC2 KDSR KMO KPNB1 KYAT1 KYAT3 LBR LCAT LCLAT1 LDHA LDHB LDLR LDLRAP1 LGMN LHB LIPC LIPE LPA LPCAT1 LPCAT2 LPCAT4 LPGAT1 LPIN1 LPIN2 LPIN3 LPL LRAT LRP1 LRP10 LRP12 LRP2 LRP8 LSS LTA4H LTC4S LUM LYPLA1 LYVE1 MAOB MAPKAPK2 MARCKS MARCO MASP1 MAT1A MAT2A MBOAT1 MBOAT2 MBOAT7 MBTPS1 MBTPS2 MCCC2 MCEE MDH1 ME1 MED1 MED10 MED11 MED12 MED13 MED13L MED14 MED15 MED16 MED17 MED18 MED19 MED20 MED21 MED22 MED23 MED24 MED25 MED26 MED27 MED29 MED30 MED31 MED4 MED6 MED7 MED8 MED9 METAP1 METAP2 MGAM MGLL MGST1 MGST2 MGST3 MINPP1 MLXIPL MLYCD MMAA MMUT MOCS2 MSMO1 MSR1 MTM1 MTMR14 MTMR3 MTMR4 MTMR6 MTMR7 MTTP MVD MVK MYO7A NAMPT NAPEPLD NCAN NCOA1 NCOA2 NCOA3 NCOA6 NCOR1 NCOR2 NEU1 NEU2 NEU3 NEU4 NFYA NFYB NFYC NME1 NMT1 NMT2 NOSTRIN NPAS2 NPC1L1 NR1D1 NRF1 NSDHL NUP160 NUP210 NUP85 OCRL OGN OPN1LW OPN1MW OPN1SW OSBP OTC OXCT1 P4HB PAH PANK1 PANK3 PC PCBD1 PCCA PCCB PCK1 PCYT1A PCYT1B PCYT2 PDE6A PDE6B PDE6G PDHA1 PDK1 PDK4 PDSS1 PDSS2 PEMT PEX11A PEX19 PEX3 PFKFB3 PFKM PGD PGS1 PHOSPHO1 PHYH PI4K2B PI4KA PI4KB PIK3C2A PIK3C2B PIK3C2G PIK3C3 PIK3CA PIK3CB PIK3CD PIK3CG PIK3R1 PIK3R2 PIK3R3 PIK3R4 PIK3R5 PIK3R6 PIP4K2A PIP4K2B PIP5K1A PIP5K1B PIP5K1C PISD PITPNB PLA2G10 PLA2G12A PLA2G1B PLA2G2A PLA2G2D PLA2G2E PLA2G4A PLA2G4B PLA2G4C PLA2G4D PLA2G4E PLA2G4F PLA2G5 PLA2G6 PLAAT3 PLB1 PLD1 PLD2 PLD3 PLD4 PLD6 PLIN1 PLIN2 PLPP1 PLPP2 PLPP3 PLTP PMVK PNLIP PNLIPRP2 PNPLA2 PNPLA3 PNPLA8 POMC PPARA PPARG PPARGC1A PPARGC1B PPEF1 PPM1L PPP1CA PPP1CB PPP1CC PPP2CA PRELP PRKAA2 PRKAB2 PRKACA PRKACB PRKACG PRKAG2 PRKAR2B PRKCA PRKCQ PSAP PSMB8 PSMC6 PTDSS1 PTEN PTGDS PTGES PTGES3 PTGIS PTGR1 PTGS1 PTGS2 PTPMT1 PTS RAN RAPGEF4 RBP1 RBP2 RBP3 RBP4 RCVRN RDH10 RDH11 RDH12 RDH5 RDH8 RGL1 RGS9 RGS9BP RHO RLBP1 RORA RPE65 RXRA SAA1 SACM1L SAG SAR1B SC5D SCARA5 SCARB1 SCARF1 SCGB3A2 SCP2 SDC1 SDC2 SDC3 SDC4 SEC23A SEC24A SEC24B SEC24D SELENOI SGMS1 SGMS2 SGPL1 SGPP1 SGPP2 SIN3A SIN3B SLC10A1 SLC10A2 SLC24A1 SLC25A1 SLC25A17 SLC25A20 SLC27A1 SLC27A2 SLC27A5 SLC44A1 SLC44A2 SLC44A3 SLC44A4 SLC44A5 SLCO1A2 SLCO1B1 SMARCD3 SMPD1 SMPD2 SMPD3 SP1 SPARC SPHK1 SPHK2 SPTLC1 SPTLC2 SQLE SRD5A1 SRD5A2 SRD5A3 SREBF1 SREBF2 STAB1 STAB2 STAR STARD4 STARD5 STARD6 STRA6 SULT2A1 SUMF1 SUMF2 SYNJ1 SYNJ2 TAP1 TAP2 TBL1X TBL1XR1 TBXAS1 TEAD1 TEAD2 TEAD3 TEAD4 TECR TGS1 TIAM2 TM7SF2 TNFRSF21 TPTE2 TRIB3 TTR TXNRD1 UGCG UGT1A1 UGT1A9 VAC14 VAPB WWTR1 YAP1

Column: 12864_2016_3198_MOESM4_ESM.xlsx-Adipose_full-NODE
Genes (195): AACS ABI3 ACACB ACAD11 ACADM ACADSB ACADVL ACAT1 ACAT2 ACLY ACO2 ACOT11 ACOT2 ACOT4 ACOX1 ACOX2 ACSL1 ACSM3 ACSS2 ADISSP AFG1L AGPAT2 ALDOB BCKDHA C11orf86 C8orf82 CAV1 CDKN2C CHCHD2 CIDEA CLIC1 CLSTN3 COASY COL1A1 COL1A2 COL2A1 COL3A1 COL4A1 COL4A2 CPS1 CPT2 CS CYC1 CYP2E1 CYP2F1 DBT DDO DECR1 DGAT1 DGAT2 DHCR7 DHRS7 DIO2 DLAT DNASE2 DNMT3L DUSP9 ECH1 ECHDC1 ECHS1 EHHADH ELOVL3 ELOVL6 ENTPD8 EPHX2 ESRRG ETFA ETFDH F2 FABP3 FADS3 FASN FDPS FH FLACC1 FMO1 FN1 GINM1 GPC1 GPD1 GPD2 GPT GSTA3 GSTZ1 GYS1 GYS2 HADH HADHB HIBADH HK2 HRG HSD17B4 HSDL2 IDH3A IDH3B IDI1 IMMP2L INSIG1 ITGBL1 IVD KLB KLHL2 KYAT3 LBP LDHB LETMD1 LOXL2 MBL2 MCCC1 ME1 MECR MFAP2 MFAP5 MLYCD MNMIP1 MRAP MSMO1 NCAN NDRG2 NDUFA10 NDUFS1 NDUFV1 NID1 NSDHL NUDT7 OLFML3 OTOP1 PANK1 PC PCCA PCCB PCK1 PDE3B PDHA1 PEG3 PGD PGM1 PHYH PIGY PLA2G12A PLG PMM1 PMVK PNPLA3 PON1 POSTN PPA1 PPARA PPARG PPARGC1A PPARGC1B PPP1R1A PPP1R3B PRUNE2 PXMP2 PYGL RAB31 RAP1GAP RASD1 RBMS2 RBP4 RBPMS2 RDH16 RETN RHBDL1 RNF11 RTL8A SCCPDH SCD SDHB SFXN1 SLC22A1 SLC25A1 SLC25A10 SLC27A2 SLC2A4 SLC2A5 SLC36A2 SLC5A6 SOD2 SPARC SQLE SUCLG1 SUCNR1 SULT2A1 SYT12 TALDO1 THRSP TIMP1 TKT TLCD4 TMEM120A TMEM97 TST UCK1

Column: 12864_2016_3198_MOESM4_ESM.xlsx-Adipose_ind-INDEPENDENT_KD
Genes (96): AACS ACAD11 ACADVL ACAT1 ACAT2 ACLY ACO2 ACOT11 ACOT2 ACSL1 ACSM3 AGPAT2 BCKDHA C11orf86 COL1A1 COL1A2 COL4A1 CPT2 CYC1 CYP2E1 DBT DDO DECR1 DGAT1 DGAT2 DHCR7 DLAT DNASE2 ECH1 ECHDC1 ECHS1 EHHADH ESRRG F2 FASN FDPS FH FMO1 FN1 GINM1 GPD1 GPT GSTA3 GYS1 GYS2 HADH HADHB HIBADH HSD17B4 IDH3A INSIG1 IVD KLHL2 KYAT3 LOXL2 MCCC1 MFAP5 MLYCD MNMIP1 NDUFA10 NID1 NUDT7 OLFML3 OTOP1 PC PCCB PDE3B PGD PGM1 PHYH PNPLA3 PON1 POSTN PPA1 PPARG PPARGC1B PPP1R1A PRUNE2 PYGL RBPMS2 RDH16 RETN SCD SDHB SLC25A10 SLC2A4 SLC2A5 SLC36A2 SOD2 SUCLG1 THRSP TIMP1 TKT TMEM120A TST UCK1

Column: 12864_2016_3198_MOESM4_ESM.xlsx-Liver_full-NODE
Genes (206): AACS AASS ABCD3 ABCG5 ABCG8 ACACA ACACB ACKR3 ACLY ACOT2 ACSL3 ACSS2 ADAMTS2 ADGRV1 ADSS1 ALDH1A1 ALDH3A2 ALDOC ANKHD1 APOH AQP8 ARG1 ASL ASS1 BSPRY C11orf24 CA3 CACYBP CCDC3 CCDC80 CD63 CD93 CENPM CEP170 CGREF1 CHKA CHRNA2 CHRNA4 CIRBP COL1A1 COL1A2 COL3A1 COL4A1 COL4A2 COL6A3 COX6A1 CPB2 CPS1 CPSF4L CPT1A CRAT CTH CYB5B CYB5R3 CYP51A1 DBP DBT DDC DEFB1 DHCR24 DHCR7 DNTT DUSP9 DYNC2LI1 EAF2 ECHDC1 EEPD1 ELOVL2 ELOVL5 ELOVL6 ERMP1 ETNPPL FADS1 FADS2 FASN FBLN2 FDFT1 FDPS FMN1 FRMD4B GAS6 GBE1 GC GCK GNGT1 GNMT GOT1 GPAM GPNMB GYS2 HECTD1 HGD HMGCR HMGCS1 HOPX HPX HSD17B7 HSPB1 HTRA4 IDI1 IL6 IMPA2 INSIG1 IRF5 ITGBL1 KYAT1 LGALSL LOXL2 LRFN3 LSS MAPK7 MAT1A ME1 MESP1 MGLL MGST3 MICAL2 MID1IP1 MOGAT1 MPZL1 MREG MSMO1 MVD MX2 NAV2 NDRG1 NFE2 NID1 NOL3 NSDHL ORM2 PANK3 PAOX PCBD1 PCOLCE PDE4B PDZK1IP1 PEX11A PGD PGRMC2 PHLDB1 PKLR PLTP PMVK PNLDC1 PNPLA3 PNPLA5 POR PPIC PRODH PRSS23 PSTPIP2 RAB27A RBP4 RDH11 RGN ROPN1L S100A10 S100A6 SAR1B SDS SERPINE2 SGSM1 SLC10A6 SLC13A3 SLC22A5 SLC25A15 SLC2A4 SLC43A1 SLC44A1 SLC44A3 SLC5A6 SMARCD1 SORBS1 SORD SPRY4 SQLE SREBF2 ST3GAL1 STARD4 STBD1 STEAP2 TBC1D31 TFPI2 THRSP TJP3 TKFC TKT TLR4 TM7SF2 TMC7 TMEM119 TMEM135 TMEM64 TMEM98 TMSB10 TNIP1 TNS2 TSC22D4 TTR UCK2 UNC119 USP2 VIM VNN1 WEE1

Column: 12864_2016_3198_MOESM4_ESM.xlsx-Liver_ind-INDEPENDENT_KD
Genes (93): AACS AASS ABCD3 ACACA ACKR3 ACOT2 ACSS2 ALDH3A2 AQP8 ASL CACYBP CCDC3 CD63 CD93 CENPM CHKA CHRNA2 CHRNA4 CIRBP COL1A1 COL3A1 COL4A2 COL6A3 CPS1 CRAT CTH CYB5R3 CYP51A1 DHCR24 DHCR7 DNTT DUSP9 EAF2 ECHDC1 ELOVL5 ELOVL6 FADS2 FASN FBLN2 FRMD4B GAS6 GC GCK GNGT1 GNMT GOT1 HSD17B7 HSPB1 IL6 INSIG1 KYAT1 LOXL2 LRFN3 MGLL MGST3 MID1IP1 MPZL1 NFE2 PAOX PCOLCE PGD PGRMC2 PKLR PLTP PNPLA5 PRSS23 RBP4 RGN ROPN1L S100A10 S100A6 SDS SGSM1 SLC2A4 SLC44A1 SPRY4 SQLE SREBF2 STARD4 TBC1D31 TFPI2 THRSP TJP3 TKFC TM7SF2 TMEM119 TMSB10 TNIP1 TNS2 TTR USP2 VIM VNN1
